Source: Rummagene, which extracts columns of genes from supplementary tables. Genes are given as human symbols even where the study used another organism, and not in the table's order.

Genes (24): NUP153 HNRNPL NUP98 RPL13 RPL18A NUP88 QSER1 RPL24 NUP214 NAA50 SEC23A RPL28 RBBP4 PSMD2 EMSY TXN RPS6 SEC23B HNRNPA0 LDHB H1-3 RPLP2 STRAP H1-2
Column: v1.xml-Table_1-Gene_Name

Paper: PMC2857662
